Source: Rummagene, which extracts columns of genes from supplementary tables. Genes are given as human symbols even where the study used another organism, and not in the table's order.

Genes (949): AASDH, ABCA12, ABCB11, ABCB9, ABCC8, ABLIM2, ACAD9, ACAN, ACD, ACKR2, ACKR3, ACR, ACRBP, ACSBG1, ADAD2, ADAMTS19, ADAP1, ADAR, ADCK5, ADCY10, ADD3, ADGRE1, ADGRF5, ADIPOQ, ADPRM, ADRB2, AGRN, AGRP, AK5, AK8, AKAP1, AKAP11, AKAP12, AKAP13, AKAP9, AKIP1, AKIRIN1, ALAS1, ALG11, ALG8, AMIGO3, AMT, ANKFY1, ANKRD24, ANXA7, APLF, APLP1, APOB, APOBEC1, APOBEC2, ARAP1, ARAP3, ARHGAP18, ARHGAP20, ARHGAP25, ARHGAP32, ARHGAP9, ARHGEF16, ARHGEF28, ARHGEF37, ARMC3, ARPC1B, ARRDC5, ASB16, ASXL1, ASXL2, ASZ1, ATAD2, ATAD5, ATF4, ATF7IP2, ATM, ATP4B, ATP7B, ATXN7L1, AXDND1, BAG5, BANK1, BBOF1, BCAM, BDP1, BEST2, BFSP1, BICDL2, BLM, BMAL2, BNC1, BNIP5, BRICD5, BST1, BTBD16, BTC, BTN1A1, BUB1, C10orf71, C11orf42, C19orf38, C1orf116, C1orf198, C1orf210, C5, C5orf15, C6orf163, C7orf57, C9, CACNA1G, CACNA1I, CAGE1, CAMSAP1, CARD11, CARD14, CARMIL2, CASP8AP2, CASP9, CBX8, CCDC125, CCDC146, CCDC152, CCDC178, CCDC40, CCDC66, CCDC73, CCDC77, CCDC89, CCNA2, CCNF, CCR7, CD151, CD163, CD164, CD19, CD22, CD248, CD300LG, CD34, CD37, CD3D, CD47, CD72, CD84, CD93, CDH17, CDHR2, CDK7, CDRT4, CEBPZ, CENPA, CENPC, CENPH, CENPM, CEP131, CEP162, CEP290, CEP68, CEP70, CEP85L, CEP89, CERKL, CFAP100, CFAP251, CFAP44, CFAP53, CFAP61, CFAP69, CFAP91, CGN, CHDH, CHGB, CHID1, CHODL, CKAP2L, CKM, CLCN6, CLDN20, CLEC1B, CMKLR1, CMSS1, CNOT12, CNTFR, COG1, COL15A1, COL18A1, COL24A1, COL27A1, COL4A2, COL4A5, COL6A6, COL8A2, CORIN, CPA6, CRACDL, CRAMP1, CROCC, CSF1, CSF1R, CTC1, CTHRC1, CTNS, CTRC, CTSF, CTSZ, CXCR3, CYB5R1, CYBA, CYP1A1, CYP2R1, CYP4V2, CYP7A1, CYSTM1, DAB2, DAPK1, DAPP1, DAXX, DCAF6, DCHS2, DDX54, DDX60, DHRS7C, DISP3, DLEC1, DMBT1, DMP1, DMXL1, DNAAF11, DNAAF8, DNASE1L3, DNER, DNMBP, DOP1B, DPH1, DRC2, DRC3, DRC5, DRD2, DSC3, DSG3, DUOX2, DUSP10, E2F7, EARS2, EFCAB5, EFCAB6, EGR2, EHBP1L1, EIF2AK2, ELANE, ELAPOR1, ELL, ELN, ELP4, EMILIN3, ENTHD1, ENTREP1, EPC1, EPG5, EPHX1, EPS8L1, EPS8L3, ERCC2, ERI2, ERMP1, ESR1, ETAA1, ETNPPL, EXT2, EXTL1, F3, F8, FAM135A, FAM13A, FAM151A, FAM161A, FAM162B, FAM193A, FAM221A, FAM3D, FANCA, FAT2, FBXW8, FCHSD1, FCRLB, FER1L6, FGB, FGD6, FH, FHL5, FIGLA, FIRRM, FLT1, FLVCR2, FMN1, FMO3, FNDC7, FOXRED1, FOXRED2, FRAS1, FREM1, FREM2, FSAF1, FYB1, FYCO1, G2E3, GALNT5, GALR1, GAS2L1, GAS2L2, GBE1, GBGT1, GCC2, GCFC2, GCM2, GCNT3, GDF15, GDPD5, GEN1, GGA1, GK5, GLI2, GLI3, GLP2R, GM2A, GMNC, GOLGA4, GOLM1, GP6, GPBP1L1, GPC1, GPNMB, GPR137C, GPR156, GPR31, GPR39, GPR50, GRAMD1B, GRIN3A, GRK6, GRM6, GSTO2, GTF2IRD1, GTPBP3, GTSE1, GUCA2B, GUCY2C, H1-8, HABP2, HASPIN, HAUS5, HAVCR2, HEG1, HELZ, HMMR, HNRNPUL1, HSD17B1, HSD17B13, HSD17B7, HTR7, HYAL1, IBSP, ICE1, IDO2, IFIH1, IGF2R, IGSF9, IHO1, IL10, IL10RA, IL12B, IL12RB2, IL13RA1, IL17RC, IL19, IL1A, IL1B, IL21R, IL36RN, IL5RA, IL7, INCA1, ING5, INPP5E, INPP5J, INPP5K, INSM2, INTS1, IP6K3, IQCB1, IQCN, IQGAP1, IQGAP2, IRAK1, IRAK4, ITFG1, ITGA2B, ITGA7, ITGAE, ITPKB, ITPRIPL1, ITSN2, JCAD, JPH3, KANK1, KANSL1L, KATNIP, KCNN4, KDM1A, KDM8, KEL, KIAA0408, KIAA0753, KIAA1671, KIAA1958, KIF24, KIF27, KIRREL1, KLF17, KLF4, KLHDC7A, KLHDC9, KLHL1, KMT2C, KPNA7, KRI1, KRT13, KRT17, KRT19, KRT36, KRT78, KRT80, KRT84, KY, L3MBTL3, LAMA1, LAMB1, LAMC3, LAMP5, LANCL1, LARP1B, LAT, LCT, LCTL, LEMD3, LGSN, LINGO4, LIPA, LIPH, LONRF3, LPCAT1, LPIN3, LRGUK, LRP1, LRRC15, LRRC23, LRRC34, LRRC8E, LRRFIP1, LRRIQ4, LRRN4, LSG1, LSS, LY6G6C, LYL1, LYST, LYZL4, MAGEB18, MAMDC4, MAN2C1, MANSC4, MAP1B, MAP2, MAP3K5, MARCHF10, MAST4, MASTL, MATCAP1, MBD3, MBD6, MCC, MCM10, MCM3AP, MCM8, MCOLN3, MDM4, MEIOC, MFGE8, MGST1, MICAL2, MIDN, MIEN1, MLLT10, MMAA, MMP27, MOCOS, MOV10, MOV10L1, MPP7, MRI1, MRM2, MRM3, MROH2B, MRPL47, MRPS2, MRPS30, MRPS5, MS4A1, MSANTD2, MSH2, MSH6, MST1, MTBP, MTTP, MTUS2, MUC22, MYBPC2, MYCBPAP, MYH3, MYO18B, MYO1H, MYO5C, MYOM1, MYRIP, MYT1, N4BP3, NANOS3, NBEAL2, NCAPG, NCAPH, NCMAP, NCR1, NCSTN, NDC80, NDUFS5, NELFE, NES, NETO1, NGF, NID2, NIN, NIPAL2, NISCH, NKPD1, NLRC3, NLRP3, NLRP5, NMRK1, NOL8, NOP2, NOTCH2, NPFFR2, NPHP4, NPY1R, NRK, NSD2, NSG1, NT5E, NTRK2, NUDT18, NUDT2, NUP155, NUP42, NUSAP1, OCA2, OCLN, ODF2L, OFD1, OGFR, OGN, OLFML2B, OPRK1, OSBPL11, OSBPL3, OSER1, OSM, P3H2, PADI2, PAH, PAK1IP1, PALD1, PANX3, PARD3, PARP14, PCSK4, PDHX, PDPN, PDZD2, PECAM1, PERM1, PES1, PEX2, PFAS, PGC, PGD, PGLYRP2, PHF20L1, PHF3, PHLDB1, PHLPP2, PHRF1, PIGQ, PIGR, PIK3R5, PIK3R6, PIMREG, PITPNM1, PIWIL4, PKP2, PKP3, PLA1A, PLA2G3, PLA2G4D, PLA2G4E, PLA2G4F, PLA2G7, PLAC8, PLAUR, PLBD1, PLCE1, PLCH1, PLCZ1, PLEKHA7, PLEKHB1, PLEKHG6, PLEKHH1, PLTP, PLXNC1, PMFBP1, PODXL2, POLL, POLN, POLR1A, PON2, PPARGC1A, PPL, PPP1R15B, PPP1R16A, PPP1R3A, PPP1R3F, PPP6R2, PPWD1, PRDM14, PRDM16, PRMT9, PROM2, PRR14L, PRRT3, PRSS36, PRSS55, PSD2, PTCD3, PTHLH, PTK2, PTPDC1, PTPN1, PTPN22, PTPRZ1, PURG, PUS3, PXMP4, PYGL, QSOX1, R3HCC1, RADX, RANBP2, RANBP3L, RARRES2, RASAL2, RB1CC1, RELCH, RET, REV3L, RFTN1, RFX7, RGS12, RGS18, RGS22, RGS9BP, RHBDD1, RIF1, RIMBP2, RIMKLA, RIOX2, RIPOR1, RITA1, RMDN1, RNASEL, RNF157, RNF17, RNF216, ROBO4, RP1L1, RPAIN, RPAP1, RPGR, RPGRIP1, RPRD2, RRP12, RSPH6A, RTF2, RUBCN, RUFY4, RXFP2, SACK1G, SAMD14, SAXO1, SAXO4, SCAF1, SCARF2, SCN10A, SCN4A, SCN8A, SCNN1A, SCNN1B, SCNN1G, SCRN3, SCYL3, SDF4, SDHA, SDHC, SDK1, SEC16A, SEC16B, SECISBP2, SEMA4A, SEMA4B, SEMA6A, SEMA7A, SERPINA7, SERPINH1, SETD2, SETX, SGCD, SGSH, SH2D4A, SH3BP4, SH3RF2, SHANK2, SHBG, SHOC1, SHROOM1, SHROOM3, SHROOM4, SKA1, SKAP1, SLA2, SLC11A2, SLC12A8, SLC15A1, SLC15A4, SLC17A1, SLC1A1, SLC22A16, SLC24A1, SLC29A2, SLC35F3, SLC36A4, SLC39A1, SLC44A5, SLC46A2, SLC4A11, SLC5A10, SLC5A11, SLC66A3, SLC6A17, SLC6A3, SLC75A1, SLC7A1, SLC9C1, SLCO4C1, SLFNL1, SLK, SLX4, SMARCAL1, SMC6, SMPD1, SMTNL1, SNTA1, SNTG1, SOAT2, SORL1, SP2, SPAG17, SPART, SPATA18, SPATA6L, SPATC1, SPHKAP, SPIRE2, SPR, SPRTN, SRL, SRPX2, SSH1, SSH3, SSPN, ST14, STAB2, STAP2, STARD7, STAT6, STAU1, STXBP2, SUMF2, SYBU, SYCP1, SYCP2L, SYDE2, SYK, SYNJ2, SYNRG, SYT14, TADA2A, TAF1C, TAF2, TAMM41, TANC1, TAPBPL, TBC1D16, TBC1D9B, TCERG1L, TCF3, TDRD1, TDRD6, TDRP, TEP1, TERB2, TERF1, TET2, TEX14, TG, TGFBI, THBD, THBS4, THPO, TINAG, TLR3, TM2D2, TMEM129, TMEM132E, TMEM144, TMEM150B, TMEM154, TMEM176B, TMEM236, TMEM247, TMEM54, TMEM63A, TMEM88, TMPRSS11D, TMPRSS12, TMPRSS13, TMPRSS7, TNC, TNFSF14, TNIP2, TNRC18, TNRC6C, TOP3A, TOPAZ1, TOPBP1, TOR1AIP2, TP53, TP53BP1, TPX2, TRAF3IP3, TRAM1L1, TRIM29, TRIM42, TRIM66, TRIP6, TRMT44, TRPM6, TRPV5, TRPV6, TSC22D1, TSGA10IP, TSLIG3C, TSNAXIP1, TTBK1, TTC21B, TTC6, TTF1, TTF2, TUBGCP6, TUT7, UBAC1, UBASH3A, UBE2U, UBXN11, UNC45A, UNC5CL, UNC79, UPF3A, UPK3A, URB1, USF3, USP1, USP36, USP42, UTP6, VCAN, VILL, VIPR1, VPS13C, VRK2, VSIG1, VSIG10L, VSIG8, WASHC1, WDR25, WDR36, WDR6, WDR7, WDR73, WDR86, WDR90, XPC, ZBBX, ZBED8, ZBTB49, ZC2HC1C, ZC3H6, ZC3HAV1, ZFC3H1, ZFYVE26, ZFYVE28, ZGPAT, ZMAT1, ZNF180, ZNF219, ZNF235, ZNF316, ZNF398, ZNF407, ZNF445, ZNF473, ZNF483, ZNF512B, ZNF516, ZNF518A, ZNF526, ZNF541, ZNF574, ZNF646, ZNF667, ZNF692, ZNF699, ZNF750, ZNF777, ZNF804B, ZPBP
Column: mmc6.xlsx-Table_S5-Table_S5_Divergent_sites_in_nonhearing_genes_between_different_branches_across_27_mammals_Related_to_Figure_1
Caption: the hearing-related and nonhearing genes between the branches I and III (Tables S4 and **S5**)  Table S5. Divergent sites in nonhearing genes between different branches across 27 mammals, related to Figure 1

Genes (949): AASDH, ABCA12, ABCB11, ABCB9, ABCC8, ABLIM2, ACAD9, ACAN, ACD, ACKR2, ACKR3, ACR, ACRBP, ACSBG1, ADAD2, ADAMTS19, ADAP1, ADAR, ADCK5, ADCY10, ADD3, ADGRE1, ADGRF5, ADIPOQ, ADPRM, ADRB2, AGRN, AGRP, AK5, AK8, AKAP1, AKAP11, AKAP12, AKAP13, AKAP9, AKIP1, AKIRIN1, ALAS1, ALG11, ALG8, AMIGO3, AMT, ANKFY1, ANKRD24, ANXA7, APLF, APLP1, APOB, APOBEC1, APOBEC2, ARAP1, ARAP3, ARHGAP18, ARHGAP20, ARHGAP25, ARHGAP32, ARHGAP9, ARHGEF16, ARHGEF28, ARHGEF37, ARMC3, ARPC1B, ARRDC5, ASB16, ASXL1, ASXL2, ASZ1, ATAD2, ATAD5, ATF4, ATF7IP2, ATM, ATP4B, ATP7B, ATXN7L1, AXDND1, BAG5, BANK1, BBOF1, BCAM, BDP1, BEST2, BFSP1, BICDL2, BLM, BMAL2, BNC1, BNIP5, BRICD5, BST1, BTBD16, BTC, BTN1A1, BUB1, C10orf71, C11orf42, C19orf38, C1orf116, C1orf198, C1orf210, C5, C5orf15, C6orf163, C7orf57, C9, CACNA1G, CACNA1I, CAGE1, CAMSAP1, CARD11, CARD14, CARMIL2, CASP8AP2, CASP9, CBX8, CCDC125, CCDC146, CCDC152, CCDC178, CCDC40, CCDC66, CCDC73, CCDC77, CCDC89, CCNA2, CCNF, CCR7, CD151, CD163, CD164, CD19, CD22, CD248, CD300LG, CD34, CD37, CD3D, CD47, CD72, CD84, CD93, CDH17, CDHR2, CDK7, CDRT4, CEBPZ, CENPA, CENPC, CENPH, CENPM, CEP131, CEP162, CEP290, CEP68, CEP70, CEP85L, CEP89, CERKL, CFAP100, CFAP251, CFAP44, CFAP53, CFAP61, CFAP69, CFAP91, CGN, CHDH, CHGB, CHID1, CHODL, CKAP2L, CKM, CLCN6, CLDN20, CLEC1B, CMKLR1, CMSS1, CNOT12, CNTFR, COG1, COL15A1, COL18A1, COL24A1, COL27A1, COL4A2, COL4A5, COL6A6, COL8A2, CORIN, CPA6, CRACDL, CRAMP1, CROCC, CSF1, CSF1R, CTC1, CTHRC1, CTNS, CTRC, CTSF, CTSZ, CXCR3, CYB5R1, CYBA, CYP1A1, CYP2R1, CYP4V2, CYP7A1, CYSTM1, DAB2, DAPK1, DAPP1, DAXX, DCAF6, DCHS2, DDX54, DDX60, DHRS7C, DISP3, DLEC1, DMBT1, DMP1, DMXL1, DNAAF11, DNAAF8, DNASE1L3, DNER, DNMBP, DOP1B, DPH1, DRC2, DRC3, DRC5, DRD2, DSC3, DSG3, DUOX2, DUSP10, E2F7, EARS2, EFCAB5, EFCAB6, EGR2, EHBP1L1, EIF2AK2, ELANE, ELAPOR1, ELL, ELN, ELP4, EMILIN3, ENTHD1, ENTREP1, EPC1, EPG5, EPHX1, EPS8L1, EPS8L3, ERCC2, ERI2, ERMP1, ESR1, ETAA1, ETNPPL, EXT2, EXTL1, F3, F8, FAM135A, FAM13A, FAM151A, FAM161A, FAM162B, FAM193A, FAM221A, FAM3D, FANCA, FAT2, FBXW8, FCHSD1, FCRLB, FER1L6, FGB, FGD6, FH, FHL5, FIGLA, FIRRM, FLT1, FLVCR2, FMN1, FMO3, FNDC7, FOXRED1, FOXRED2, FRAS1, FREM1, FREM2, FSAF1, FYB1, FYCO1, G2E3, GALNT5, GALR1, GAS2L1, GAS2L2, GBE1, GBGT1, GCC2, GCFC2, GCM2, GCNT3, GDF15, GDPD5, GEN1, GGA1, GK5, GLI2, GLI3, GLP2R, GM2A, GMNC, GOLGA4, GOLM1, GP6, GPBP1L1, GPC1, GPNMB, GPR137C, GPR156, GPR31, GPR39, GPR50, GRAMD1B, GRIN3A, GRK6, GRM6, GSTO2, GTF2IRD1, GTPBP3, GTSE1, GUCA2B, GUCY2C, H1-8, HABP2, HASPIN, HAUS5, HAVCR2, HEG1, HELZ, HMMR, HNRNPUL1, HSD17B1, HSD17B13, HSD17B7, HTR7, HYAL1, IBSP, ICE1, IDO2, IFIH1, IGF2R, IGSF9, IHO1, IL10, IL10RA, IL12B, IL12RB2, IL13RA1, IL17RC, IL19, IL1A, IL1B, IL21R, IL36RN, IL5RA, IL7, INCA1, ING5, INPP5E, INPP5J, INPP5K, INSM2, INTS1, IP6K3, IQCB1, IQCN, IQGAP1, IQGAP2, IRAK1, IRAK4, ITFG1, ITGA2B, ITGA7, ITGAE, ITPKB, ITPRIPL1, ITSN2, JCAD, JPH3, KANK1, KANSL1L, KATNIP, KCNN4, KDM1A, KDM8, KEL, KIAA0408, KIAA0753, KIAA1671, KIAA1958, KIF24, KIF27, KIRREL1, KLF17, KLF4, KLHDC7A, KLHDC9, KLHL1, KMT2C, KPNA7, KRI1, KRT13, KRT17, KRT19, KRT36, KRT78, KRT80, KRT84, KY, L3MBTL3, LAMA1, LAMB1, LAMC3, LAMP5, LANCL1, LARP1B, LAT, LCT, LCTL, LEMD3, LGSN, LINGO4, LIPA, LIPH, LONRF3, LPCAT1, LPIN3, LRGUK, LRP1, LRRC15, LRRC23, LRRC34, LRRC8E, LRRFIP1, LRRIQ4, LRRN4, LSG1, LSS, LY6G6C, LYL1, LYST, LYZL4, MAGEB18, MAMDC4, MAN2C1, MANSC4, MAP1B, MAP2, MAP3K5, MAST4, MASTL, MATCAP1, MBD3, MBD6, MCC, MCM10, MCM3AP, MCM8, MCOLN3, MDM4, MEIOC, MFGE8, MGST1, MICAL2, MIDN, MIEN1, MLLT10, MMAA, MMP27, MOCOS, MOV10, MOV10L1, MPP7, MRI1, MRM2, MRM3, MROH2B, MRPL47, MRPS2, MRPS30, MRPS5, MS4A1, MSANTD2, MSH2, MSH6, MST1, MTBP, MTTP, MTUS2, MUC22, MYBPC2, MYCBPAP, MYH3, MYO18B, MYO1H, MYO5C, MYOM1, MYRIP, MYT1, N4BP3, NANOS3, NBEAL2, NCAPG, NCAPH, NCMAP, NCR1, NCSTN, NDC80, NDUFS5, NELFE, NES, NETO1, NGF, NID2, NIN, NIPAL2, NISCH, NKPD1, NLRC3, NLRP3, NLRP5, NMRK1, NOL8, NOP2, NOTCH2, NPEPL1, NPFFR2, NPHP4, NPY1R, NRK, NSD2, NSG1, NT5E, NTRK2, NUDT18, NUDT2, NUP155, NUP42, NUSAP1, OCA2, OCLN, ODF2L, OFD1, OGFR, OGN, OLFML2B, OPRK1, OSBPL11, OSBPL3, OSER1, OSM, P3H2, PADI2, PAH, PAK1IP1, PALD1, PANX3, PARD3, PARP14, PCSK4, PDHX, PDPN, PDZD2, PECAM1, PERM1, PES1, PEX2, PFAS, PGC, PGD, PGLYRP2, PHF20L1, PHF3, PHLDB1, PHLPP2, PHRF1, PIGQ, PIGR, PIK3R5, PIK3R6, PIMREG, PITPNM1, PIWIL4, PKP2, PKP3, PLA1A, PLA2G3, PLA2G4D, PLA2G4E, PLA2G4F, PLA2G7, PLAC8, PLAUR, PLBD1, PLCE1, PLCH1, PLCZ1, PLEKHA7, PLEKHB1, PLEKHG6, PLEKHH1, PLTP, PLXNC1, PMFBP1, PODXL2, POLL, POLN, POLR1A, PON2, PPARGC1A, PPL, PPP1R15B, PPP1R16A, PPP1R3A, PPP1R3F, PPP6R2, PPWD1, PRDM14, PRDM16, PRMT9, PROM2, PRR14L, PRRT3, PRSS36, PRSS55, PSD2, PTCD3, PTHLH, PTK2, PTPDC1, PTPN1, PTPN22, PTPRZ1, PURG, PUS3, PXMP4, PYGL, QSOX1, R3HCC1, RADX, RANBP2, RANBP3L, RARRES2, RASAL2, RB1CC1, RELCH, RET, REV3L, RFTN1, RFX7, RGS12, RGS18, RGS22, RGS9BP, RHBDD1, RIF1, RIMBP2, RIMKLA, RIOX2, RIPOR1, RITA1, RMDN1, RNASEL, RNF157, RNF17, RNF216, ROBO4, RP1L1, RPAIN, RPAP1, RPGR, RPGRIP1, RPRD2, RRP12, RSPH6A, RTF2, RUBCN, RUFY4, RXFP2, SACK1G, SAMD14, SAXO1, SAXO4, SCAF1, SCARF2, SCN10A, SCN4A, SCN8A, SCNN1A, SCNN1B, SCNN1G, SCRN3, SCYL3, SDF4, SDHA, SDHC, SDK1, SEC16A, SEC16B, SECISBP2, SEMA4A, SEMA4B, SEMA6A, SEMA7A, SERPINA7, SERPINH1, SETD2, SETX, SGCD, SGSH, SH2D4A, SH3BP4, SH3RF2, SHANK2, SHBG, SHOC1, SHROOM1, SHROOM3, SHROOM4, SKA1, SKAP1, SLA2, SLC11A2, SLC12A8, SLC15A1, SLC15A4, SLC17A1, SLC1A1, SLC22A16, SLC24A1, SLC29A2, SLC35F3, SLC36A4, SLC39A1, SLC44A5, SLC46A2, SLC4A11, SLC5A10, SLC5A11, SLC66A3, SLC6A17, SLC6A3, SLC75A1, SLC7A1, SLC9C1, SLCO4C1, SLFNL1, SLK, SLX4, SMARCAL1, SMC6, SMPD1, SMTNL1, SNTA1, SNTG1, SOAT2, SORL1, SP2, SPAG17, SPART, SPATA18, SPATA6L, SPATC1, SPHKAP, SPIRE2, SPR, SPRTN, SRL, SRPX2, SSH1, SSH3, SSPN, ST14, STAB2, STAP2, STARD7, STAT6, STAU1, STXBP2, SUMF2, SYBU, SYCP1, SYCP2L, SYDE2, SYK, SYNJ2, SYNRG, SYT14, TADA2A, TAF1C, TAF2, TAMM41, TANC1, TAPBPL, TBC1D16, TBC1D9B, TCERG1L, TCF3, TDRD1, TDRD6, TDRP, TEP1, TERB2, TERF1, TET2, TEX14, TG, TGFBI, THBD, THBS4, THPO, TINAG, TLR3, TM2D2, TMEM129, TMEM132E, TMEM144, TMEM150B, TMEM154, TMEM176B, TMEM236, TMEM247, TMEM54, TMEM63A, TMEM88, TMPRSS11D, TMPRSS12, TMPRSS13, TMPRSS7, TNC, TNFSF14, TNIP2, TNRC18, TNRC6C, TOP3A, TOPAZ1, TOPBP1, TOR1AIP2, TP53, TP53BP1, TPX2, TRAF3IP3, TRAM1L1, TRIM29, TRIM42, TRIM66, TRIP6, TRMT44, TRPM6, TRPV5, TRPV6, TSC22D1, TSGA10IP, TSLIG3C, TSNAXIP1, TTBK1, TTC21B, TTC6, TTF1, TTF2, TUBGCP6, TUT7, UBAC1, UBASH3A, UBE2U, UBXN11, UNC45A, UNC5CL, UNC79, UPF3A, UPK3A, URB1, USF3, USP1, USP36, USP42, UTP6, VCAN, VILL, VIPR1, VPS13C, VRK2, VSIG1, VSIG10L, VSIG8, WASHC1, WDR25, WDR36, WDR6, WDR7, WDR73, WDR86, WDR90, XPC, ZBBX, ZBED8, ZBTB49, ZC2HC1C, ZC3H6, ZC3HAV1, ZFC3H1, ZFYVE26, ZFYVE28, ZGPAT, ZMAT1, ZNF180, ZNF219, ZNF235, ZNF316, ZNF398, ZNF407, ZNF445, ZNF473, ZNF483, ZNF512B, ZNF516, ZNF518A, ZNF526, ZNF541, ZNF574, ZNF646, ZNF667, ZNF692, ZNF699, ZNF750, ZNF777, ZNF804B, ZPBP
Column: mmc6.xlsx-Table_S5-Unnamed_1

Genes (260): ACAD10, ACTR10, ADAMTS20, AEBP1, AGT, ALK, AMTN, ANKRD11, ANPEP, ANXA1, AP1G2, AP3D1, APRT, ARHGAP22, ARHGAP31, ARHGEF10L, ARL6IP6, ARRDC2, ART4, ATG4B, ATXN10, B3GALT2, B3GAT1, BRINP2, BTBD16, BUB1, C1orf141, C5, C6, C9, CABIN1, CAPN10, CASR, CATSPERD, CC2D1B, CCDC127, CCDC15, CCDC175, CCNI, CD3E, CDK5RAP2, CEMIP2, CEP78, CFAP221, CFAP43, CFAP45, CHRNE, CLPTM1L, CLVS1, CNGB1, CNTLN, COL12A1, COL15A1, COL9A3, COQ9, CST6, CTSK, DBF4, DCLK3, DCPS, DDX20, DGKG, DHX16, DHX30, DHX37, DIS3L2, DLG5, DMP1, DSG2, E2F2, E2F6, EEA1, EIF5B, ELANE, ELAPOR1, ELF3, EMILIN1, ERAP1, ERICH3, ERICH6, ESPL1, EVPL, EXOSC3, FAAP100, FAM204A, FAM216A, FAM221B, FAT2, FBXO24, FGF21, FREM1, FYCO1, GCDH, GINS4, GLDN, GNAO1, GPSM3, GSX2, GTF3C1, HDAC6, HIVEP3, HTATSF1, IBTK, ICAM5, IL12B, IL1RAP, IL22RA1, IL2RA, INCENP, INSYN2A, JMJD1C, KCTD19, KIF27, KMT2C, KRT4, LAMA1, LBH, LDHD, LINGO4, LIPT2, LRP3, LRR1, LRRC23, LRRC43, LRRIQ4, LSM14B, LSS, MAMSTR, MARK3, MAST4, MCTP2, MDM4, MEAK7, MED13, MEP1A, MEPCE, MINDY2, MMP13, MMRN1, MPP1, MRM3, MRPS18B, MYBPC3, MYCBPAP, MYOF, MYRF, NAPEPLD, NBAS, NCAPG, NDUFS6, NGFR, NLRC3, NME8, NMNAT1, NOD2, NOSTRIN, NPL, NQO2, NRK, NSMCE1, NVL, OCLN, ODF2L, OSGIN1, PAX8, PENK, PHACTR4, PHRF1, PIBF1, PIGV, PIP5K1A, PLA2G7, PNPLA2, PPIP5K2, PRKN, PROCA1, PRR14, PTGER4, PTGS1, PTPN22, PTPRJ, PUM3, PWWP3B, R3HCC1, RABL6, RAG1, RESF1, RFNG, RIPK2, RNF17, RNF212B, RNH1, RORA, RRBP1, RSAD2, RTN1, RYR1, S100A14, SALL3, SAMD7, SCYL1, SEMA4A, SEMA5B, SETX, SHOC1, SIGLEC1, SIK2, SLC10A2, SLC25A40, SLC44A5, SLC5A8, SLC9C1, SLF1, SMG6, SNAPC4, SNRK, SNX25, SPTBN2, SPTY2D1, STAB2, STARD10, STARD3, STRA8, STXBP5, TBC1D17, TFRC, TGFBI, TMEM144, TMEM154, TNFSF14, TOP2A, TOPAZ1, TP53I13, TRANK1, TRPV6, TSHZ3, TSPAN1, TTC1, TTLL4, TYK2, UBA1, UMODL1, USF3, USP24, VARS2, VIP, VWCE, WAPL, WDR90, WHR1, WNK4, XYLT1, ZBTB40, ZC3H3, ZFAND4, ZNF202, ZNF483, ZNF516, ZNF541, ZNF750
Column: mmc6.xlsx-Table_S5-Unnamed_5; mmc6.xlsx-Table_S5-Unnamed_6

Genes (1530): AASDH, AASS, ABCA12, ABCA5, ABCC10, ABCC2, ABCD4, ABCF1, ABCG5, ABHD16A, ABT1, ACAN, ACBD4, ACD, ACE2, ACHE, ACKR2, ACOD1, ACR, ACRBP, ACRV1, ACSF3, ACSL5, ACTL7A, ACVRL1, ADA, ADAD2, ADAM8, ADAMTS10, ADAMTS14, ADAMTS2, ADAMTS4, ADAMTS9, ADAMTSL1, ADCY3, ADCY4, ADCY5, ADCYAP1R1, ADGRB2, ADGRE1, ADGRF5, ADGRG5, ADHFE1, ADNP, ADNP2, AEBP1, AFF3, AFP, AFTPH, AGBL5, AGGF1, AGK, AGMAT, AK1, AK7, AKAP1, AKAP11, AKAP12, AKAP13, AKAP3, AKAP6, AKIP1, AKT1S1, ALAS2, ALKBH1, ALOX5, ALPK3, AMBN, AMPD3, ANAPC16, ANGEL1, ANKLE1, ANKLE2, ANKRD24, ANKRD27, ANKRD33B, ANKRD35, ANKRD44, ANKRD53, ANLN, ANO2, ANO5, ANP32E, ANTXR1, AP3D1, AP5Z1, APOA2, APOA4, APOB, APOBEC1, AQP6, AQR, ARAP1, ARAP3, ARFGEF1, ARHGAP21, ARHGAP23, ARHGAP32, ARHGAP44, ARHGEF10L, ARHGEF16, ARHGEF33, ARID4B, ARID5A, ARID5B, ARMC2, ARMC6, ARMCX2, ART1, ASCC2, ASGR2, ASH1L, ASXL1, ATG2A, ATG4B, ATG7, ATL3, ATM, ATOSA, ATP12A, ATP7B, ATXN7L3, AVPR1A, AWAT2, AXDND1, AZIN2, B3GALT5, BAIAP2, BARX2, BAX, BAZ1A, BAZ2A, BBOX1, BCAP29, BCAR3, BCAS1, BCL2L14, BCL2L15, BCL9L, BCLAF3, BCOR, BCS1L, BDP1, BICDL2, BIRC3, BMAL2, BMS1, BPNT2, BRDT, BRME1, BRPF3, BRWD3, BSG, BSN, BTBD16, BTNL2, BTNL9, BUB1, C10orf62, C10orf67, C11orf42, C14orf39, C16orf46, C19orf44, C1QBP, C1QTNF6, C1orf185, C1orf94, C2CD3, C4BPA, C5, C7, C7orf25, CA12, CA2, CABYR, CACNA1I, CACNG1, CACTIN, CAGE1, CALB1, CALCOCO1, CALHM5, CAPN10, CAPZA3, CARD14, CARMIL1, CASKIN1, CASP8AP2, CAST, CATSPER4, CAVIN3, CC2D1B, CCBE1, CCDC127, CCDC141, CCDC146, CCDC15, CCDC154, CCDC157, CCDC160, CCDC178, CCDC181, CCDC183, CCDC198, CCDC27, CCDC30, CCDC38, CCDC6, CCDC60, CCDC68, CCDC73, CCDC78, CCDC80, CCDC81, CCDC88B, CCDC88C, CCDC97, CCHCR1, CCNK, CCR7, CD109, CD164, CD22, CD244, CD248, CD28, CD34, CD40, CD68, CDADC1, CDC14A, CDC45, CDCA2, CDCA3, CDCA5, CDCA7L, CDCP1, CDH1, CDH12, CDH17, CDHR2, CDHR3, CDKL2, CDKL5, CDON, CELA1, CENPA, CENPX, CEP120, CEP126, CEP128, CEP164, CEP170, CEP20, CEP350, CEP43, CEP55, CEP57, CEP63, CEP68, CEP78, CFAP126, CFAP20DC, CFAP210, CFAP410, CFAP418, CFAP43, CFAP45, CFAP57, CFAP61, CFAP65, CFAP70, CFDP1, CFI, CFTR, CHAD, CHCHD7, CHCT1, CHD1L, CHD4, CHD5, CHD6, CHGA, CHRD, CHRNB3, CHST15, CHST9, CIDEC, CIP2A, CIPC, CIT, CIZ1, CLCA1, CLDN15, CLDN20, CLEC4D, CLGN, CLHC1, CLIC3, CLIP1, CLIP3, CLIP4, CLMN, CLNK, CLPB, CLPTM1L, CLRN2, CMKLR2, CMSS1, CMTM5, CNDP2, CNGB1, CNTNAP4, CNTROB, COBL, COG1, COL12A1, COL15A1, COL1A2, COL20A1, COL22A1, COL27A1, COL3A1, COL4A1, COL4A2, COL4A4, COL6A6, COL9A1, COX18, CPAP, CPB2, CPLANE2, CPN1, CPN2, CPT1A, CRADD, CREB3L3, CREM, CRHR2, CRLF3, CROCC, CROT, CRTAP, CRYBG2, CRYBG3, CSF1, CSF3R, CSN3, CTC1, CTCFL, CTSF, CTTN, CUBN, CUL9, CWF19L2, CXCR3, CYP1A1, CYP7A1, DAB2, DARS2, DBF4, DBR1, DBT, DCBLD1, DCHS2, DCLK3, DCLRE1A, DCST1, DCTN1, DCTN3, DDX4, DDX41, DENND4A, DENND4B, DEPP1, DERA, DERL3, DEXI, DGKQ, DHRS1, DHX30, DHX32, DHX37, DHX8, DHX9, DIS3, DIS3L2, DISP2, DISP3, DKK3, DKKL1, DLEC1, DLG5, DLGAP5, DMPK, DMXL1, DNAAF1, DNAAF9, DNAI7, DNAJA3, DNAJB14, DNAJC13, DNER, DNTTIP2, DOCK10, DOCK5, DOP1A, DOP1B, DPH7, DPP10, DPYS, DRAXIN, DRC11, DRC9, DSC2, DSE, DSG2, DSG3, DTHD1, DZIP1, E2F1, E2F2, E2F4, E2F8, ECSIT, EFCAB5, EFCAB6, EFS, EGFR, EHBP1L1, EHHADH, EIF2A, EIF3F, EIF4G1, ELF4, ELL, ELL3, ELOVL5, EME1, EMILIN2, EMP1, ENGASE, ENPEP, ENPP3, ENPP4, ENPP6, ENPP7, ENTPD3, ENTR1, EPAS1, EPB41L3, EPG5, EPHA1, EPHX2, EPRS1, EPS8L3, ERBIN, ERCC6, ERCC8, EREG, ERICH6, ERMP1, ERP27, ESF1, ETAA1, ETS2, EVC, EVC2, EXOC4, F2RL1, F8, FAAP24, FAM114A1, FAM135B, FAM151B, FAM184B, FAM193A, FAM221B, FANCD2, FANCG, FASN, FAXDC2, FBLIM1, FBXL5, FBXO24, FBXO36, FBXO43, FBXO47, FBXW8, FCHO2, FCSK, FETUB, FGD4, FGD5, FGF5, FHL5, FKBP15, FLT1, FLVCR1, FMNL1, FMO3, FMOD, FNDC7, FNDC8, FNIP2, FOXI1, FOXJ1, FRAS1, FREM2, FRMPD1, FRYL, FSCN3, FSD2, FSIP1, FSTL4, FSTL5, FUNDC2, FYB1, FYCO1, G2E3, GAB3, GAK, GAL3ST1, GAL3ST4, GARIN3, GARNL3, GAS2L2, GATB, GCC1, GCC2, GCFC2, GCH1, GEMIN5, GEN1, GFI1B, GGA3, GGCX, GGH, GHR, GIMAP8, GIT1, GJA5, GJA8, GJC1, GKN1, GKN2, GLB1L2, GLI1, GLI2, GLIPR1, GMCL1, GNMT, GOLGA3, GOLGA5, GOLGB1, GOLM1, GPA33, GPAT2, GPATCH3, GPATCH4, GPC3, GPD1, GPIHBP1, GPLD1, GPR142, GPR15, GPR156, GPR183, GPR39, GPR50, GPRC5C, GRK1, GRPR, GSE1, GSTCD, GSTM3, GTF3A, GTF3C1, GUCY1A1, GUCY2C, GUCY2F, GULP1, GUSB, GZMA, H6PD, HADHA, HASPIN, HCAR1, HCCS, HCFC1R1, HCK, HDAC4, HDAC6, HDHD3, HDX, HEATR3, HEATR5A, HEATR6, HECW1, HELB, HFE, HFM1, HHAT, HHATL, HHIPL1, HINT3, HIPK4, HLA-DMA, HLTF, HMGB4, HMGCL, HNRNPAB, HORMAD1, HPS1, HPSE, HR, HRC, HSD17B2, HSF5, HSPA12A, HSPG2, HTR1A, HTR3B, HTR6, HTR7, HYAL1, ICAM2, ICE2, IFIH1, IFNGR1, IFNLR1, IGF2R, IGFBP6, IGHMBP2, IGSF11, IGSF23, IGSF3, IGSF9, IHO1, IL12A, IL12B, IL12RB1, IL15RA, IL17F, IL17RA, IL17RC, IL1A, IL1B, IL24, IL5RA, INCENP, INPP5F, INTS1, IQCB1, IQCC, IQGAP1, IQGAP3, IRAK3, IRX6, ISG20, ISLR2, ITGA2B, ITGB3BP, ITGB5, ITGB8, ITIH2, IWS1, JADE3, JAKMIP3, JCAD, KATNIP, KCNA4, KCNE2, KCNH3, KCNK6, KCNK9, KCNQ3, KCNU1, KCNV2, KDM3B, KIAA0319L, KIAA0586, KIAA0753, KIAA0930, KIAA1210, KIAA1328, KIAA1671, KIAA1755, KIF11, KIF19, KIF20A, KIF20B, KIF21A, KIF2C, KIFC2, KLF12, KLHDC7A, KLHL10, KLHL15, KLK5, KLK6, KMT2A, KMT2C, KNDC1, KNL1, KRI1, KRT14, KRT19, KRT36, KRTCAP3, L2HGDH, LALBA, LAMA2, LAMA3, LAMB3, LCA5, LCMT1, LCMT2, LCT, LENG1, LENG9, LETM1, LGALS3BP, LGMN, LIG3, LINGO4, LIPG, LIPK, LIX1L, LMF1, LMNTD1, LMO7, LMTK2, LNPK, LNX1, LPIN1, LRCOL1, LRP11, LRP2BP, LRP8, LRR1, LRRC15, LRRC43, LRRC59, LRRC63, LRRC8E, LRRIQ3, LRRIQ4, LRRK2, LRWD1, LSR, LTBR, LTN1, LUZP2, MAGEB18, MAGI3, MAMDC2, MAML1, MAML3, MAMSTR, MANEA, MANSC4, MAP1A, MAP1S, MAP3K4, MAP4K1, MAP6, MAPKAPK3, MAPKBP1, MARCHF10, MARCHF7, MARCO, MAST4, MATN3, MBD3, MC4R, MCAT, MCCC1, MCF2L, MCM10, MCM2, MCM9, MCOLN3, MCTP2, MDC1, MDFI, MEGF6, MEP1A, MERTK, METTL17, METTL4, MFSD12, MFSD6, MGA, MGAT5B, MIA3, MICAL2, MIEF2, MIPOL1, MISP, MKI67, MLLT1, MLPH, MMS22L, MNMIP1, MOG, MORC3, MORN5, MOV10, MOXD1, MPHOSPH9, MPO, MRAP, MRE11, MREG, MRNIP, MROH2B, MRPL55, MRPS23, MRTFA, MSR1, MSRA, MTCL1, MTERF3, MTMR7, MTNAP1, MTTP, MUC20, MUCL3, MXRA8, MYBL2, MYBPC2, MYCBPAP, MYCT1, MYG1, MYH3, MYO10, MYO15B, MYOF, MYOM2, MYRF, NAALADL1, NAGK, NANOS2, NBAS, NBEA, NBEAL2, NCAPD2, NCAPG, NCF2, NCOR1, NCR1, NDC1, NDUFA10, NDUFV3, NEDD4, NEDD4L, NEIL3, NELL1, NES, NEXMIF, NFATC2IP, NFE2L3, NFKB1, NFKB2, NHSL1, NIBAN1, NID1, NID2, NIPAL4, NKAPD1, NKPD1, NKX3-1, NLRC3, NLRC5, NLRP3, NMS, NMUR1, NOC2L, NOD2, NOL8, NOL9, NOP14, NOP2, NOTCH2, NOTCH3, NOX3, NOX4, NPAT, NPC1, NQO2, NR3C1, NRDE2, NRG1, NRK, NRP1, NSUN4, NT5E, NTF4, NTRK2, NUCB2, NUDT12, NUMA1, NUP107, NUP160, NUP210, NUP37, NUP85, NUTM1, NYAP2, OBSL1, OCA2, OCIAD1, ODR4, OFD1, OGFRL1, OLFM4, OLFML2B, OMA1, ORC5, ORC6, OSBPL10, OSBPL3, OSGIN1, OSGIN2, OSTM1, OTOP1, OTUD4, OXTR, P3H2, PADI1, PADI4, PAK1IP1, PALS1, PANX1, PAPPA2, PAQR9, PARP12, PARP14, PASK, PCDH1, PCDH12, PCF11, PCGF6, PCNX3, PCNX4, PCYOX1, PDE3B, PDE4A, PDIA2, PDLIM2, PDP2, PDXDC1, PDZD2, PDZRN4, PEAK1, PEAR1, PEG3, PEMT, PER1, PERM1, PES1, PFAS, PFN4, PGAP6, PGD, PGM2, PHACTR2, PHACTR4, PHC3, PHF3, PHLDB3, PHTF1, PIDD1, PIGF, PIGG, PIGW, PIK3AP1, PIK3C2G, PIK3R6, PIP5KL1, PITPNA, PIWIL4, PKD2L2, PKHD1, PKHD1L1, PKP3, PLA2G2C, PLA2G4E, PLA2G5, PLA2G7, PLBD2, PLCB3, PLD6, PLEK2, PLEKHG1, PLEKHG4, PLEKHG6, PLEKHS1, PLXNC1, PMFBP1, PML, PODNL1, PODXL2, POLD1, POLH, POLN, POLR1A, POLR3D, POLRMT, POPDC2, PPARGC1A, PPEF1, PPIP5K2, PPP1R13B, PPP1R13L, PPP1R16A, PPP1R26, PPP1R27, PPP1R36, PPP1R37, PPRC1, PRDM13, PRDM14, PRDM4, PRELP, PRF1, PRICKLE1, PRIMPOL, PRKAG2, PRKCH, PRKCSH, PRKG2, PRMT2IP, PRMT7, PROSER1, PROX2, PRPH2, PRR14, PRR14L, PRR19, PRRC2C, PSMG2, PTCD2, PTGIS, PTGS2, PTPN13, PTPN22, PTPRJ, PUM3, PUS7, PUS7L, PWWP3A, PXMP4, PYM1, QRICH2, RAB11FIP2, RAB22A, RAB42, RABL6, RAD17, RAD18, RAD54L2, RADX, RAI14, RANBP10, RANBP2, RANGAP1, RAPGEF1, RARRES2, RARS2, RASAL1, RASEF, RASSF4, RB1CC1, RBFA, RBM44, RCSD1, REC8, RECK, REL, REPS2, RESF1, RET, RETSAT, REV1, REV3L, RFC1, RFESD, RGL2, RGS10, RGS12, RGS22, RHBDD1, RHBDD3, RIC3, RIF1, RIMBP2, RIPK4, RMDN1, RNASEL, RNF144A, RNF157, RNF180, RNF32, RORC, ROS1, RP1L1, RPA3, RPGRIP1L, RREB1, RSPH1, RSPH4A, RSPH6A, RTBDN, RTKN, RTKN2, RTL9, RTN3, RTP1, RTTN, RUBCNL, RUNX3, RUSC2, RXFP2, RYR1, SACK1E, SALL3, SAMD11, SAMD7, SAP25, SARAF, SASS6, SBF2, SBNO2, SBSN, SCAPER, SCARF1, SCARF2, SCEL, SCFD2, SCLT1, SCML2, SCN11A, SCN4A, SCN5A, SCNN1A, SCNN1B, SCYL3, SDCBP2, SDK1, SEC14L1, SEC16A, SEC16B, SEC24D, SEC31B, SEL1L, SEMA3E, SEMA3G, SEMA4A, SEMA4B, SEMA4C, SEMA4F, SEMA6C, SEMA7A, SENP6, SEPTIN8, SERINC3, SERPINA6, SERPINB10, SERPINB2, SERPINE1, SERPINF2, SETX, SFMBT2, SFR1, SFSWAP, SFT2D2, SFTPD, SGCA, SH3BP1, SH3BP4, SH3D19, SH3RF2, SH3TC1, SH3TC2, SH3YL1, SHANK2, SHCBP1L, SHOC1, SHROOM1, SHROOM3, SIGLEC1, SIK3, SIMC1, SIT1, SKIC3, SLAMF1, SLAMF8, SLC15A1, SLC15A2, SLC15A4, SLC16A1, SLC16A7, SLC1A1, SLC1A5, SLC27A2, SLC29A2, SLC2A8, SLC30A2, SLC32A1, SLC33A1, SLC34A1, SLC35D3, SLC36A1, SLC36A2, SLC36A4, SLC37A1, SLC37A2, SLC38A10, SLC38A12, SLC39A10, SLC39A12, SLC39A8, SLC44A2, SLC44A4, SLC44A5, SLC5A2, SLC5A5, SLC5A7, SLC6A19, SLC7A1, SLC9A1, SLCO4C1, SLCO5A1, SLIT1, SLITRK5, SLX4, SMARCAL1, SMC1B, SMCO1, SMIM23, SMPD1, SMYD3, SMYD4, SNAPC4, SNCAIP, SNRK, SNTG1, SNX16, SNX20, SOAT2, SORCS3, SOWAHB, SOX30, SPACA1, SPACA3, SPAG16, SPAG17, SPAG5, SPARCL1, SPATA31G1, SPATA6L, SPATA7, SPATC1, SPATS1, SPHKAP, SPIDR, SPINT1, SPINT2, SPIRE2, SPMAP1, SPMIP6, SPN, SPOCD1, SPRTN, SPTA1, SPTY2D1, SPX, SPZ1, SRL, SSPN, SSTR2, SSUH2, STAP2, STARD8, STAU2, STEAP4, STIL, STIP1, STK17B, STK36, STN1, STPG1, STRA8, STX3, STXBP2, STYXL1, SUCO, SUN1, SURF2, SVEP1, SWT1, SYBU, SYCP1, SYCP2, SYNDIG1, SYNGR4, SYNM, SYNPO2, SYTL1, SYTL3, SYTL5, TAF3, TANC1, TANC2, TASOR, TBC1D10C, TBC1D32, TBC1D5, TBC1D8B, TBXAS1, TC2N, TCEANC2, TCF25, TCOF1, TCTN3, TDRD1, TDRD12, TDRD6, TDRKH, TEKT3, TEKTL1, TELO2, TEP1, TERT, TESPA1, TET2, TEX11, TEX14, TEX26, TEX264, TEX35, TEX36, TEX52, TFAM, TFF2, TFPI2, TG, TGFBI, TGFBRAP1, THRAP3, TIAM2, TICRR, TIFA, TIGAR, TIMD4, TIMELESS, TJP2, TLCD1, TLCD5, TLR2, TLR3, TLR6, TLR7, TLR8, TM4SF20, TMC5, TMCO2, TMEM132E, TMEM144, TMEM176B, TMEM177, TMEM181, TMEM190, TMEM236, TMEM266, TMEM267, TMEM38B, TMEM70, TMEM81, TMPRSS11D, TMPRSS13, TMPRSS15, TMPRSS2, TNFRSF8, TNFSF14, TNRC6C, TNS1, TNS4, TOM1L2, TONSL, TOP3A, TOP6BL, TOPAZ1, TOPBP1, TOR1AIP2, TP53BP2, TPCN1, TRABD, TRAF3IP2, TRAK2, TRANK1, TRAPPC11, TRAPPC6A, TRH, TRIM21, TRIM25, TRIM26, TRIM35, TRIM42, TRIM47, TRIM65, TRIML1, TRIP13, TRMT10C, TRPC4AP, TRUB2, TSC1, TSC22D1, TSPAN1, TSPAN32, TSPYL1, TTC12, TTC22, TTC24, TTC3, TTI1, TTLL1, TTLL4, TULP2, TULP3, TWNK, TXN2, UAP1, UBXN11, UGGT1, UGGT2, ULK2, UMODL1, UNC13B, UNC5CL, UPF3A, URB1, URGCP, UROS, USF3, USP36, USPL1, UTP20, VAPA, VARS2, VASN, VAV3, VCAN, VEGFD, VEZT, VILL, VIPR1, VMA12, VPREB3, VPS13A, VPS13C, VRK3, VTCN1, VWA7, VWF, WDR18, WDR43, WDR53, WDR62, WDR73, WDR76, WDR90, WDR91, WDSUB1, WFDC1, WNK3, WRN, WWC2, XPA, XRCC3, XRRA1, XYLT2, YIPF5, YIPF7, YTHDF1, ZAR1L, ZBBX, ZBTB17, ZBTB49, ZC2HC1C, ZC3H11D, ZCCHC8, ZDHHC1, ZDHHC13, ZFAND4, ZFC3H1, ZFP82, ZFPM1, ZFYVE21, ZFYVE26, ZHX2, ZMYND15, ZNF185, ZNF202, ZNF292, ZNF32, ZNF407, ZNF408, ZNF438, ZNF45, ZNF451, ZNF454, ZNF516, ZNF518A, ZNF532, ZNF541, ZNF622, ZNF667, ZNF691, ZNF692, ZNF740, ZNF777, ZNF791, ZNFX1, ZNRF3, ZPBP, ZSCAN20
Column: mmc6.xlsx-Table_S5-Unnamed_10

Paper: PMC8980745 (part 15 of 35)
